Paper: PMC9822106 (part 22 of 178)
Source: Rummagene, which extracts columns of genes from supplementary tables. Genes are given as human symbols even where the study used another organism, and not in the table's order.

Column: pcbi.1010761.s009.xlsx-Endo_GEMs-V2331
Genes (29): CREB1, TNRC6A, STMN1, PHF6, PIK3C3, KMT5B, KMT2C, PRRC2A, PPOX, RAB5B, HDAC4, APOLD1, PRMT9, RGS16, FMR1, ZNF91, RNASEK, STYX, NCCRP1, ADM, EIF4E3, PEX6, IL13RA2, LHPP, ZXDA, INPP5F, KLF5, MAML3, USP4

Column: pcbi.1010761.s009.xlsx-Endo_GEMs-V2332
Genes (26): H1-0, CDK11B, ARMH3, NAA30, AMY2B, TTC38, CBLB, LRCH3, WASHC2C, RBM41, KIAA1328, ZNF91, FBXO42, ATM, SESTD1, TLE4, UGCG, RECK, MRE11, CD40, NR3C1, ZBTB24, ZNF845, DENND3, HEXD, FRYL

Column: pcbi.1010761.s009.xlsx-Endo_GEMs-V2333
Genes (25): KDM6B, CTSB, RAB8B, SULT1C4, TENT4B, HIP1, CEP162, PRPS1, GCLC, D2HGDH, MAFB, DXO, STIM1, PHKA2, CRTC2, HOMER1, ZCCHC18, ZNF83, ATP5MGL, AKAP10, TRIP12, RFXAP, TPM1, EMCN, MICAL3

Column: pcbi.1010761.s009.xlsx-Endo_GEMs-V2334
Genes (26): PDLIM1, KIAA1328, LY96, ZDHHC21, RAPGEF2, DNAJC16, FBXO38, BTN3A3, MTO1, FBXO9, XPO7, ZC3H6, LTN1, CH25H, AKAP7, KLHDC1, CNOT4, SLC7A6, ENG, GALC, RASSF2, SHLD2, IGHMBP2, LIPT1, R3HCC1L, EP400

Column: pcbi.1010761.s009.xlsx-Endo_GEMs-V2335
Genes (27): KRT17, GIMAP8, USP18, ABHD5, YPEL2, WDR59, CRLF3, CASP2, NUP160, C6orf47, USP6, MAML2, CYB561D2, FADS3, EPG5, HIPK3, TSHZ2, ETS2, SGSM1, VIM, CERK, ANKRD52, UBE4B, KDM5C, HAUS3, TMEM88, MALT1

Column: pcbi.1010761.s009.xlsx-Endo_GEMs-V2336
Genes (28): ATP6V0A2, CUL9, BCAM, OPA1, TYMP, SNN, F2RL3, USP9Y, TRIM33, WDR37, GALNT10, TNFRSF25, ALG13, GCNT1, DUSP1, RNF138, B3GNT2, MPPE1, CTDP1, CACUL1, R3HDM2, RAPGEF1, MARK2, PPP1R16B, EXOG, ACLY, PDPR, ZNF18

Column: pcbi.1010761.s009.xlsx-Endo_GEMs-V2337
Genes (28): URI1, XPC, MON2, LGR6, FOXO3, CCAR2, LRFN1, PATL1, SMAD4, TCN2, WDFY3, FURIN, NUAK1, NBPF20, SLC25A35, TXN, KIF1B, CCDC180, DSE, C3, USP36, PGBD2, PRPF18, CNTRL, H2BC11, PIK3C2B, VPS9D1, ABHD5

Column: pcbi.1010761.s009.xlsx-Endo_GEMs-V2338
Genes (27): ZNFX1, FRAT2, MSC, DTX3L, TUBA1C, PPP1R15B, KIDINS220, ANKZF1, TOR4A, ZBTB35, GALNT7, RBP7, ZNF528, ID3, PLCG1, BRICD5, TBC1D4, XPO1, RGS16, ZBTB43, MROH1, ARID1B, CSF2RB, PRKCE, TSPAN4, PTMA, ZNF792

Column: pcbi.1010761.s009.xlsx-Endo_GEMs-V2339
Genes (25): SECTM1, YPEL4, PAXIP1, MTREX, MLLT11, ENG, HSPA2, RPL23A, ST3GAL2, MED26, RHOJ, ATP11A, GLMN, ZNF500, ZNF646, SPIDR, CALCRL, GRK3, VPS13A, RGS14, PODXL, URGCP, CD55, CBLB, XPO1

Column: pcbi.1010761.s009.xlsx-Endo_GEMs-V2340
Genes (28): NCOA7, ZNF8, USP49, PBX4, ZSCAN9, TCF4, COL1A1, PCMTD2, RASGRP3, SLC30A7, NT5C2, RAB11FIP4, ORC4, PLAUR, PRXL2A, PLEKHN1, CPNE8, ZNF281, CIPC, PAQR8, OAS2, FRMD4A, GABPB2, GPANK1, SMIM14, NAMPT, RBM41, SEC16A

Column: pcbi.1010761.s009.xlsx-Endo_GEMs-V2341
Genes (27): AGPAT3, COL18A1, NAMPT, TRIM11, RABEP2, TAF6L, CAPN7, ZNF692, MINDY2, NBPF9, RAB11FIP1, AP4S1, MEPCE, TIMP2, ZSWIM6, GTPBP10, IFI27, CRYAB, SETBP1, ST3GAL2, GMPR, BRAF, RUBCN, TRMT1, RRM2B, CXCL11, SETD2

Column: pcbi.1010761.s009.xlsx-Endo_GEMs-V2342
Genes (28): TTC9, GASK1B, LPGAT1, HUS1B, MVD, NFATC2, NPEPL1, LCORL, OPN3, WDR54, COX18, RGCC, CERT1, SLC26A2, MCAM, SAP30, NFKBIB, S100A4, EDNRB, ANKRD28, LRRC32, MIIP, DGLUCY, TRIOBP, PGGT1B, NAB1, NEU1, OAF

Column: pcbi.1010761.s009.xlsx-Endo_GEMs-V2343
Genes (28): XRRA1, ALDH2, GPD1L, FBXO31, ATG16L2, STC1, ATF1, MRPL10, MIA3, ZNF429, ARNT, ARB2A, CD226, RAPGEF6, SYT15, APBB3, BRD1, RASSF7, KIAA1143, SGSH, C19orf33, HBB, ARL11, ERO1A, TBC1D4, LIMA1, ANGPT2, ITGA9

Column: pcbi.1010761.s009.xlsx-Endo_GEMs-V2344
Genes (27): G2E3, ERCC5, ZNF451, IGFBP3, FGD2, ISG15, UBR5, PRKCE, MICB, WRN, LPCAT1, GDAP2, TFF3, MEF2C, FUT8, TNS2, ZFP62, FAM110A, AQR, LTA4H, ZCCHC8, FUOM, CDKN1A, CAAP1, BCLAF3, JARID2, NRP2

Column: pcbi.1010761.s009.xlsx-Endo_GEMs-V2345
Genes (27): NOTCH4, TIMP1, TTC31, DGCR8, WIPF2, TTL, SLC5A3, HSPB8, EMILIN1, HMOX1, ZNF747, THAP1, DDX3Y, APOL3, QRICH1, SBNO2, MMP1, ESF1, GPHRB, BATF3, ELP2, NR1D2, PHC2, PLPP1, FEM1C, ACAD8, MBD3

Column: pcbi.1010761.s009.xlsx-Endo_GEMs-V2346
Genes (26): DRAM1, BANP, NOTCH4, PLCG2, LRRC37B, ATP2B4, MSRB1, DSE, SGSM3, SAMD1, PRKAR2A, TLE4, SLC12A6, DTX3L, ZNF180, PPM1M, SPAG9, PGPEP1, KDM4B, ABR, ZFPM1, ZNF264, PECR, REL, CRY1, HOXB3

Column: pcbi.1010761.s009.xlsx-Endo_GEMs-V2347
Genes (29): PPIL2, BICRAL, NR2F2, TSPYL4, SPRTN, ZNF160, E2F5, STXBP4, PARP8, ECM1, SPATA33, ZNFX1, FAIM2, CREBBP, TRIM8, SOCS5, MPZL2, ZNF280C, LTA4H, SDR39U1, ALG13, USP18, VPS18, CLASRP, SAMD9L, SCGB3A1, MINDY2, S100A7, TMEM168

Column: pcbi.1010761.s009.xlsx-Endo_GEMs-V2348
Genes (25): ORC4, HMGCR, CASC3, COL17A1, ABL2, TBC1D10B, GXYLT1, ZNF302, IRF2BPL, KSR1, CAPN15, SETDB1, TRAPPC10, STX12, QPCT, ACTN1, WARS1, VCL, NR3C1, ZNF638, NAALADL1, GADD45A, KLHL8, BLVRB, TLE3

Column: pcbi.1010761.s009.xlsx-Endo_GEMs-V2349
Genes (29): PSMA6, ZNF318, SPATA6, ZFAND2A, ZCWPW1, MTG1, LCOR, PRSS27, SPATA20, ID2, SUPT3H, WDFY3, SCAMP4, PFKFB3, KIF13B, SNIP1, IRF2BPL, TBP, CMTR2, EED, GPX1, FNDC3B, CXorf38, KRT75, RBM27, MAP4K5, RBSN, RBM12B, IPO8

Column: pcbi.1010761.s009.xlsx-Endo_GEMs-V2350
Genes (27): CNOT11, TRIOBP, ATG7, CYB561D1, CCL3L3, ZNF765, SCAMP1, IRF2BP2, GPS2, ZBED5, TPK1, ZNF493, HACE1, GPATCH1, HGS, ATR, DCP2, ENTPD1, ORAI2, MT1X, RAB27A, SELENOP, RND3, ZKSCAN8, TAF6L, PRMT2IP, IFI44

Column: pcbi.1010761.s009.xlsx-Endo_GEMs-V2351
Genes (24): SEC24C, ATOSA, LYPD3, GGA2, FHOD1, JARID2, SERPINB8, C15orf40, TTC12, MBOAT1, H2AC8, ATXN7L3B, AGER, ZNF91, PRKCE, MAFK, TMEM191B, TRPM2, SH2B1, KCNE4, TFEB, ZRANB1, BCDIN3D, SPRR2A

Column: pcbi.1010761.s009.xlsx-Endo_GEMs-V2352
Genes (28): SLC33A1, SPOPL, MBD6, HECA, ZNF524, PDLIM1, FBXL20, MTMR4, BMPR2, KRT6A, ARHGEF15, FAM25A, SF3A1, ICOSLG, KRT18, CKAP4, TUBE1, TCHP, BNIP3, LYSMD3, NKRF, IGFBP4, TNFSF4, CENPT, TSPAN32, VPS13D, DENND1C, S1PR1

Column: pcbi.1010761.s009.xlsx-Endo_GEMs-V2353
Genes (26): CDK17, LYL1, GSAP, LRRC15, USP36, CPEB2, TMEM62, SLC2A11, ZCCHC10, SMAD4, C15orf40, MSMP, FAM76A, TRIM41, ZNF559, SHTN1, EVI5L, CDK10, C17orf67, ATAD2B, JAG2, CHORDC1, ZBTB38, MPZL2, LSM14B, CTSL

Column: pcbi.1010761.s009.xlsx-Endo_GEMs-V2354
Genes (25): ALG13, EMP1, ACKR1, NR2C2, SF3B3, GSE1, SETD1B, AKAP10, POFUT2, ADM, RC3H2, PKIB, INKA2, TAB2, COL9A3, ARL4A, C1GALT1, CST3, SLC71A2, FAR2, ZDHHC7, RNF220, CABIN1, PMCH, ZNF48

Column: pcbi.1010761.s009.xlsx-Endo_GEMs-V2355
Genes (26): ZNF703, ZSWIM4, TMEM41B, ARMC8, ARSG, SLC12A6, VPS18, ZNF397, RGS5, CAMK2G, BMPR2, EEIG1, DAAM1, PPP1R16B, RELL2, PCNA, OGT, SAMD4A, ST3GAL1, THUMPD1, GMPR, CATSPERG, ZYG11B, PKIG, TRAPPC14, CNST

Column: pcbi.1010761.s009.xlsx-Endo_GEMs-V2356
Genes (27): PRRT3, OGG1, PNPLA2, ITGAE, SPTY2D1, ZNF266, TMEM161B, ZNF799, ENG, ZBED4, TOR4A, PDLIM5, MAP2K7, BCL2L11, SPOP, WDR11, DHX37, CDA, YPEL1, PHTF2, TEP1, ZFX, WDR48, KLC1, DUSP23, VPS37B, PTPN12

Column: pcbi.1010761.s009.xlsx-Endo_GEMs-V2357
Genes (25): HGSNAT, MDK, ZNF274, MON1B, PYGL, EDRF1, MACIR, USP24, ZDHHC7, FRMD8, GDF15, LRIG2, CWC25, KIF1B, ZBTB1, TMOD2, TRUB1, TFF3, CCDC9, SLC25A30, RBM33, TP53INP1, TMEM65, PTPRB, SHC1

Column: pcbi.1010761.s009.xlsx-Endo_GEMs-V2358
Genes (27): ZNF274, DCP1B, PIGB, ZNRF2, CEPT1, DPYD, AARSD1, SH2B3, CCN2, C2orf76, MYL11, SMAD9, ATF7IP2, PHKG2, IFFO1, CD55, ARHGAP25, CWF19L2, ZNF787, MAML2, ZFAND2A, CHRNB1, CTCF, ZBTB33, MTA2, FAM13A, ACTG2

Column: pcbi.1010761.s009.xlsx-Endo_GEMs-V2359
Genes (23): HSPA2, TSPAN2, SPHK1, ZNFX1, IRF9, CXCL6, ZNF281, GTF2IRD2, EML3, SRPX, PEX26, ZNF117, CKLF, METTL4, RXRA, ZNF362, NSUN3, KRT13, USP24, ZNF414, WDR89, IER2, DBT

Column: pcbi.1010761.s009.xlsx-Endo_GEMs-V2360
Genes (28): PRRC2B, ENO2, KIF13A, SENP5, AP1G1, GALK2, PRPF39, TDRD3, BLTP1, ATXN1L, RABL2B, HEATR1, PDE2A, RRAD, KLHL8, UBOX5, TRAPPC8, GPRIN3, AZI2, PODXL, STX12, FMNL3, DST, SFXN5, NR3C1, RP9, RIC8B, KIF2A

Column: pcbi.1010761.s009.xlsx-Endo_GEMs-V2361
Genes (28): RXRA, DDIT4, RIC1, HVCN1, TCAF2, TLE3, ZBED6, USP49, PDE4D, SLFN13, PLPPR2, PEX1, SDC1, DMTF1, MATN3, NFX1, S100PBP, BCL2L1, ARL4C, HEATR1, KLHL24, KPNA5, ZNF821, TSLIG3C, PRKD3, TTC21B, MAP4K4, PLEKHF2

Column: pcbi.1010761.s009.xlsx-Endo_GEMs-V2362
Genes (27): S100A7, ELN, NID1, ZSWIM4, SLC43A1, MIA3, MTMR9, ZBTB40, THAP6, CPEB2, ZNF276, PLCXD1, SDR39U1, RUFY2, PDS5B, TCN2, PPP2R5E, SIK3, DDX19A, CMIP, PYROXD1, MICU2, KCTD12, ZNF148, ARHGEF2, PDLIM4, ZBTB39

Column: pcbi.1010761.s009.xlsx-Endo_GEMs-V2363
Genes (25): GPR137B, KIF22, FMOD, DRAM1, GOLGA8A, ZNF592, PHACTR1, MXRA8, GSTP1, NUAK1, SNAP47, SETBP1, PHKA2, ZXDA, SEMA7A, RAD54L2, CDS2, PCDH17, SLC71A2, PYGL, LENG8, TMEM87B, GALNT2, CASD1, CTBP2

Column: pcbi.1010761.s009.xlsx-Endo_GEMs-V2364
Genes (24): ZMIZ1, ITGB2, SFXN3, IL3RA, MCRIP2, TNKS2, ACVRL1, NVL, FAP, APP, DENND4B, ZNF528, SLC43A1, DPY19L3, IFITM3, ZCCHC3, TCEAL9, MTUS1, TNRC18, METTL8, TTC32, TRIM35, DIS3, CERK

Column: pcbi.1010761.s009.xlsx-Endo_GEMs-V2365
Genes (27): POMC, TOM1, MAST3, EPM2AIP1, NADSYN1, XIAP, ZNF41, IFRD1, PARP16, IER3, MBD5, AKNA, PMP22, C1GALT1, DCP1B, COP1, ZC3H12A, CBFA2T2, RNPC3, LDLRAP1, MEMO1, TNFSF15, GAPDH, IP6K1, HDIP1, HNRNPUL2, SPRR2E

Column: pcbi.1010761.s009.xlsx-Endo_GEMs-V2366
Genes (23): AGO4, SHISA2, CDKN2A, ARL5B, ZNF91, COL13A1, KRT8, TSHZ1, CREBZF, JADE2, PPIC, USP53, ZNF680, D2HGDH, MSMP, LRRC8B, KLHL20, SGF29, GIMAP6, TRAF3, ST3GAL5, CD7, NOTCH4

Column: pcbi.1010761.s009.xlsx-Endo_GEMs-V2367
Genes (27): RANBP2, PCOLCE, DTNBP1, GDF15, PAXBP1, RAP2C, RABL2A, RAPGEF3, ECD, FMNL3, KYNU, RAB39B, TMCC1, TBC1D2B, HERC5, RAB13, CSAD, OTUD7A, SNN, RUFY2, ITPR1, DLG1, ULK4, POSTN, ZNF736, SUPV3L1, ACTN1

Column: pcbi.1010761.s009.xlsx-Endo_GEMs-V2368
Genes (28): TCEANC2, XRN1, USP20, ARHGEF40, RNF220, PRXL2A, NRDE2, SLC60A2, ACCS, APOL3, SGK3, C5orf63, TTBK2, ARHGAP35, FICD, DUSP5, TRIM33, ZNF668, SERPINB8, RGS2, FBRS, TMLHE, ST3GAL6, ZNF100, IGFBP7, RBM26, ARHGEF9, LRRC32

Column: pcbi.1010761.s009.xlsx-Endo_GEMs-V2369
Genes (26): ERCC6L2, MCOLN1, RANBP6, SLC31A2, MIDEAS, SUPT20H, TM4SF1, SEMA7A, C1orf54, C1GALT1, R3HCC1L, ZSCAN9, FBXW11, UBE4B, AP4B1, MIOS, BTAF1, SUGP2, SETDB1, GARRE1, MICA, RAD54L2, CWF19L1, UPF3B, TECPR1, PIGB

Column: pcbi.1010761.s009.xlsx-Endo_GEMs-V2370
Genes (28): SMAGP, ZNF514, WWTR1, TUBA1B, IGFBP5, DENND6A, THBD, FAM184B, HBEGF, EPG5, SEC23A, USP21, FRMD4B, SLC25A24, ZNF571, SUPT6H, PARP6, FUT8, AGAP6, FBXO34, PFKFB3, ATP6V0A1, CCN2, ERCC5, ADIRF, ENO3, SLC25A35, RNF169

Column: pcbi.1010761.s009.xlsx-Endo_GEMs-V2371
Genes (26): TBC1D10B, KIAA1958, HSPA1B, EMP2, TOGARAM1, ADAMTS4, CAPN10, TTL, SLC25A24, SPATA6, TOB1, RNF169, VCAN, ZNF384, ELP2, ETV1, RARRES1, GNS, DIS3, ESYT2, CDKAL1, SELENOP, DNAJC10, SUSD6, DENND11, COG2

Column: pcbi.1010761.s009.xlsx-Endo_GEMs-V2372
Genes (26): AP3S2, SCAMP4, TLE3, ZMAT1, ETV6, CD70, GKAP1, YPEL2, ZNF765, SERINC2, MDC1, TBC1D10B, ZNF134, PSEN1, ADAT1, MDFIC, NPC2, ZYG11B, NEDD1, AXL, CFH, SAMSN1, NECTIN2, USP6, MBOAT7, AGO4

Column: pcbi.1010761.s009.xlsx-Endo_GEMs-V2373
Genes (24): FLOT2, PECAM1, CEPT1, TK2, USP53, NCOA4, GRAP, CHD3, ETV3, INTS8, GPANK1, RANBP2, RAF1, TNRC18, YTHDC2, LRRC14, PLEKHN1, ZNF26, ACKR4, FMR1, N4BP2, ZNF230, UGGT1, PHF8

Column: pcbi.1010761.s009.xlsx-Endo_GEMs-V2374
Genes (29): URGCP, PRMT2IP, GNL3L, MAP1LC3A, NRDE2, NLRP1, ZNF780A, GFOD1, CLN8, ZNF350, ZNF644, CHN1, GBA2, SESN1, MT1G, SLC25A30, ALOX5, CCR1, ATP10D, YBX3, DTX3L, ITGA5, SFMBT2, SMIM43, EHMT1, COL6A1, ZNF83, KMT2C, SGSM2

Column: pcbi.1010761.s009.xlsx-Endo_GEMs-V2375
Genes (24): H2AX, GSPT2, SLC30A4, PLXND1, RETREG3, AHR, CENPB, CNOT4, ZNF830, EHF, CXADR, TCEAL9, ZNF577, ZNF432, NUFIP2, ZDHHC6, NRL, ANKRD17, INTS4, MAD2L1, WASHC4, NEDD1, RND1, PEAR1

Column: pcbi.1010761.s009.xlsx-Endo_GEMs-V2376
Genes (27): DAPK1, GBP5, PPP6R2, PIK3C3, RNF125, ZNF76, PKN2, RBM26, TTLL4, MPRIP, SLMAP, SH3BP2, AP2B1, PNPLA8, CMPK2, FBXO38, VPS37B, C15orf40, UBR2, KCNK5, AFF1, SLC7A6OS, ERMAP, IQSEC1, PDE4DIP, COL8A1, ARRB1

Column: pcbi.1010761.s009.xlsx-Endo_GEMs-V2377
Genes (26): ESYT2, KMT2C, GLCCI1, LARP4B, STRBP, MT2A, ZDHHC17, PLOD2, ADPRM, TXNDC11, PPP1R12C, DENND4B, ERMP1, TBK1, POLL, PXK, GALNT7, LDLRAD4, GBP1, CISH, NBEAL2, KCNE1, USPL1, CAVIN1, CTBP1, RERE

Column: pcbi.1010761.s009.xlsx-Endo_GEMs-V2378
Genes (28): PDE6B, ETS2, WDR7, MCTP1, TRIM8, GABPA, UHRF2, REV3L, NIPAL3, CREBBP, AKAP11, ARHGAP25, BRAF, ZNF577, SP4, SLC8B1, ADAT2, RAB4B, CXCR6, KBTBD8, DNAJC13, TSPAN13, ARL8A, PRICKLE4, RNF14, VIM, DKK3, GTF2B

Column: pcbi.1010761.s009.xlsx-Endo_GEMs-V2379
Genes (27): ECE1, PLK2, CXorf38, SBNO1, NFATC1, SUZ12, DPYSL2, MDM4, FICD, PDGFRL, C6orf136, HEXD, NUP153, DPF2, ACTN1, RNASEK, ZBTB11, ZNF280D, ZNF518A, HELQ, PXN, GRN, GKAP1, USP47, ZNF267, SLC16A13, ZNF426

Column: pcbi.1010761.s009.xlsx-Endo_GEMs-V2380
Genes (24): GATAD1, OAF, EVI5, AMPD2, EMSY, ATG2B, IRF7, KMT2B, TAOK2, MYL5, STX3, STC2, HOXB4, ESAM, SLC30A7, ZC3H6, ZNF761, TFF3, ZNF506, HERC1, PPP1R16B, KIZ, CEP290, POFUT4

Column: pcbi.1010761.s009.xlsx-Endo_GEMs-V2381
Genes (25): CCDC88A, PPP1R35, TMEM170A, TBC1D10B, TM4SF18, PEX6, MACC1, C6orf136, ZNG1B, KIAA0930, ABHD5, OTULINL, ZEB1, ZNF12, CDC20, TSPAN2, PURB, SERINC2, METTL16, CAMK1D, MKNK2, CDKN2D, HELB, CDH11, GABARAP

Column: pcbi.1010761.s009.xlsx-Endo_GEMs-V2382
Genes (26): FCHO1, MICB, C15orf40, CCDC97, LASP1NB, ZNF776, APP, GIMAP7, MED23, ZNF350, NUDT16, HINFP, SPARCL1, D2HGDH, ZNF143, AKAP10, KRI1, ANKH, KIAA0319L, GALNT10, ING3, CTSZ, SLC8B1, DENND11, RHOB, NKG7

Column: pcbi.1010761.s009.xlsx-Endo_GEMs-V2383
Genes (23): MCM9, SLC2A3, RIGI, EGR1, ATOSA, HYAL2, PCGF3, NBPF9, RBM27, RFX2, SMCHD1, PIF1, HS3ST1, RPS6KA4, ZNF180, WBP1, NOTCH1, RHOB, ZNF821, BLTP2, TMEM168, MAU2, ARL8A

Column: pcbi.1010761.s009.xlsx-Endo_GEMs-V2384
Genes (26): WDR37, CHD8, ZNF117, CEP250, SLC25A26, TMEM144, EPCAM, SLFN11, POU2F2, INTS6L, CACUL1, TRIB3, NUAK2, PMS1, FAXDC2, ERCC6, SLC30A7, CENPB, ABHD5, FAM167B, USP32, FBXO32, HERC1, LMBR1L, EBF1, ARNT

Column: pcbi.1010761.s009.xlsx-Endo_GEMs-V2385
Genes (28): IRF2BPL, GAB2, UBXN11, MAN2C1, STK32C, PRKCB, ZNF277, LYRM1, PTGR3, NHSL2, ATP13A2, ATM, ABLIM1, SIDT2, HNRNPLL, C1orf21, ATP6V0A1, SIN3B, GABPA, SLF2, FGF4, ANKRD55, ARHGAP27, RALGAPA2, NHERF2, APBB3, BMAL1, TIAM1

Column: pcbi.1010761.s009.xlsx-Endo_GEMs-V2386
Genes (28): UBE2G2, KLHL18, EHMT1, F3, MAFK, CSF3R, SMG7, C6orf47, PI4KA, CALCRL, FCHO1, ZNF14, AEBP2, AP4S1, ZNF211, KANSL1, LYN, TNKS, PLCB1, LMTK3, ZBTB38, BST1, CCNG2, SLC38A10, NATD1, ZNF430, MTMR1, BRD1

Column: pcbi.1010761.s009.xlsx-Endo_GEMs-V2387
Genes (27): TIMP1, NMB, SMAD4, DMXL2, BEND7, FKBP4, CTTN, SORD, HDDC3, CEP57, ATP10D, TNS2, MTSS1, OSTM1, PLEKHN1, THAP7, GAPDH, CTSB, SETDB2, HSPH1, CKAP4, ZNF514, NKD2, SLC25A53, BTAF1, UBA7, SAP30

Column: pcbi.1010761.s009.xlsx-Endo_GEMs-V2388
Genes (28): XRRA1, MINDY1, HSPG2, PHTF2, CTSS, RPS6KA5, MAVS, DIPK2B, MLH3, DHX37, COLGALT2, B4GALT5, VPS33B, PIK3CB, CFH, PGF, SNAI1, RUFY1, ELMOD3, ZRSR2, ANKZF1, PIK3C3, IFITM10, MAP3K7CL, ZNF682, MARCKS, KMT5C, AKAP8L

Column: pcbi.1010761.s009.xlsx-Endo_GEMs-V2389
Genes (25): QSOX1, NAIF1, TARBP1, EXOSC6, TCF7L2, PLPP3, NXPE3, TUBB2A, CXorf38, OAS3, KRT78, TMEM267, SERPING1, SETD4, FLCN, C5orf22, RAB11FIP2, PRRC2B, ZNF487, ADPRM, HSPA1B, GDPD5, MROH1, PTPRB, C19orf47

Column: pcbi.1010761.s009.xlsx-Endo_GEMs-V2390
Genes (26): NIN, CARS2, ZBTB2, ITPRIP, PABIR3, TMEM140, PPP1R10, FSTL1, MT2A, COQ10A, VHL, FOXJ3, POU2F2, HILPDA, CRIM1, FMO5, ZNF550, SORBS2, UBASH3B, NFKBIA, ZNF549, ZMYM3, PPP1R16B, RPP21, SAMD1, NFX1

Column: pcbi.1010761.s009.xlsx-Endo_GEMs-V2391
Genes (25): HVCN1, CIC, GTPBP1, ZNF200, PIAS2, TNFRSF10A, TUBGCP4, STAT2, MBD5, HSP90AA1, HELZ2, EIF5A2, SENP6, SELENOM, HGF, ETV3, AMMECR1, HILPDA, SWSAP1, ZNF550, YTHDF1, RETREG1, ANO6, NFATC2, ZNF776

Column: pcbi.1010761.s009.xlsx-Endo_GEMs-V2392
Genes (26): SAP30, EMCN, SERPINB9, NAALADL1, MSL1, RALGAPB, HELLS, KLHL8, FAM221A, ZNF605, TSC22D2, ARK2N, TCIM, MED15, KIZ, RAI14, TAF1C, ZNF512, SCYL3, DIABLO, ZNF780A, R3HDM1, MT1F, METTL17, ATMIN, RELCH

Column: pcbi.1010761.s009.xlsx-Endo_GEMs-V2393
Genes (27): CIPC, ZNF12, MBD5, RBM26, SPNS2, SLC25A35, SLC7A6, ZNF770, ATXN7, ETV6, ZNF566, ATXN7L3B, PODXL, UQCC5, TMEM107, GALK2, UBXN7, LPAR6, SLC25A24, RRM2B, AREL1, KCNK6, HMGCS1, SLFN11, SLC35E3, ARID4A, DIDO1

Column: pcbi.1010761.s009.xlsx-Endo_GEMs-V2394
Genes (24): ALG13, GSTA1, HOPX, BLM, POC1B, IER3, ITGA2, REXO1, TSC22D1, RPP21, PTX3, ZNF397, GPS2, GHRL, LYG2, LAMC1, VRK3, RFX1, HMBOX1, ZFAND2A, FAM217B, TBL1X, PDGFB, RDH11

Column: pcbi.1010761.s009.xlsx-Endo_GEMs-V2395
Genes (24): RP2, MYCT1, RABGAP1, TOGARAM1, RAD9A, NAP1L5, ARID1B, CEP135, ZNF155, MYEF2, CALD1, SLC39A9, ZNF512, ENC1, NBN, MEF2D, CAVIN3, TMT1A, ZNF248, DAB2, DMTF1, LYRM9, BEND7, APOBEC3F

Column: pcbi.1010761.s009.xlsx-Endo_GEMs-V2396
Genes (27): PPP6R1, TUBB4B, CAPN7, AGL, CSGALNACT2, PIAS2, ITPK1, ZNF224, TOR4A, TTN, FRY, HELZ2, IKZF5, GLMN, JHY, SGF29, QSOX1, DDI2, ATG16L1, RAB2B, NRDE2, TPM2, C19orf47, MMS22L, AKAP8, MALL, GGT5

Column: pcbi.1010761.s009.xlsx-Endo_GEMs-V2397
Genes (28): SOCS5, MTREX, VMAC, HPS3, ENDOV, SHPRH, TAPT1, CNNM2, RBP5, JAK3, RIPK2, MAVS, NF1, MFSD11, TIPE2, NMB, CEBPD, HTRA1, FOXK1, CFAP20, ZNF692, AGPAT3, MTHFSD, DTX3L, WWTR1, TPD52, IFITM1, GALNT7

Column: pcbi.1010761.s009.xlsx-Endo_GEMs-V2398
Genes (27): SFMBT2, SEC24B, ZNRF2, TYK2, PGPEP1, EBF1, GTF2H2C, ZNF682, KMT2D, KDM4B, SLC2A4RG, PGAP1, NEDD9, NR2C1, KPNA6, ZNF354B, LOXL2, PIP5K1B, GNG7, MGRN1, EGFL7, ZNF506, BMI1, SMAD9, MIA3, VHL, DYRK1A

Column: pcbi.1010761.s009.xlsx-Endo_GEMs-V2399
Genes (27): TCF7L2, C3orf38, MBD3, IQCB1, WDR11, HNRNPLL, PLCH2, RNF170, ATOSB, NPDC1, POU2F1, CST1, DOCK9, FOXN2, KLHDC10, USP38, HIPK1, CYB561D2, MOB1B, TRIM8, TAB2, SZT2, NCOA7, LTO1, ELL2, DAPK2, IL4I1

Column: pcbi.1010761.s009.xlsx-Endo_GEMs-V2400
Genes (25): ZFC3H1, HHEX, DKK3, TCF7L2, ETS2, ARHGAP18, SFR1, ATOSA, ZCCHC10, COG8, MID1IP1, EP400, ERCC5, SPAST, NFATC2IP, PPM1F, CHN1, DTX3, RHBDD1, UBR1, DHX37, RNF44, NAALADL1, DYNC1LI2, RBP7

Column: pcbi.1010761.s009.xlsx-Endo_GEMs-V2401
Genes (27): XRRA1, L3MBTL3, ERN1, INPP5F, YLPM1, CASD1, BMP2K, CDK11A, PTBP2, A2M, FAM53C, FAR1, ESCO1, PAXBP1, ZNF256, SH3YL1, GPCPD1, PCDH17, GPATCH2L, CARNMT1, FBXO28, ZNF514, RPAP1, ACSL4, ZC3H7A, CPNE5, PRKACA

Column: pcbi.1010761.s009.xlsx-Endo_GEMs-V2402
Genes (27): HBA1, KRT6C, PABPC1L, MUC4, ZFP90, RNF216, ARHGEF40, HYCC2, CYB561D2, TMEM65, MRNIP, C1orf56, ACAP3, ZNF8, RND1, SULT1A3, ADAM17, CTSB, GIGYF1, GLE1, ZC3H7A, ATG13, SLC25A45, ZNF441, H1-0, ATP9B, SMAD7

Column: pcbi.1010761.s009.xlsx-Endo_GEMs-V2403
Genes (27): ZC3H18, PLAU, PHF7, RGS14, KLF7, ZNF814, MYO15B, CEMIP2, PYROXD1, ZNF502, CD59, HPS3, SOS2, PCYT2, SULT1A3, TSLIG2, NUP98, PRKACA, CYB561D2, SGF29, GNB4, PPP1R12C, AGMAT, RYBP, SHROOM1, HMGB2, COL5A2

Column: pcbi.1010761.s009.xlsx-Endo_GEMs-V2404
Genes (28): STARD4, SCO2, SETD1A, STRN, PRSS23, MED15, SP140L, POU2F1, RARA, BCOR, KLHL28, PHKB, UNK, UPP1, CCDC144A, ATG9A, PKIG, VCL, KPNA5, MGP, ACOX1, PPP1R3E, ZNF280B, CYB5R5, ZBTB18, APOL3, ZNF785, NUP160

Column: pcbi.1010761.s009.xlsx-Endo_GEMs-V2405
Genes (27): TRIM14, NFKBIA, WASHC2C, ADHFE1, MAFK, BBS2, ARID4A, EBLN2, TLK1, CXCL9, SEC23IP, OSBPL7, USP47, FBRSL1, SPARC, FBXO33, RNF141, FGFBP3, DCAF5, LARP4B, CHN1, ZNF117, TM4SF1, FBXL20, MDK, C2CD3, COL1A1

Column: pcbi.1010761.s009.xlsx-Endo_GEMs-V2406
Genes (28): ZBTB4, ZKSCAN8, DUOX1, ACTB, EDN1, FAM174B, DIS3, MED15, RPA1, KYAT1, ZNF117, SCAF4, SLC25A45, RELL2, KLF10, RANBP2, KCTD2, CCNB1, THAP5, HECTD4, CRY1, WHRN, SERPINF1, KDM7A, MFAP4, MUC1, GBA2, P4HA2

Column: pcbi.1010761.s009.xlsx-Endo_GEMs-V2407
Genes (27): SPIDR, SPRR2G, FNDC3B, JAK2, BLOC1S6, USP21, SNCA, POSTN, LASP1NB, ZNF506, AZGP1, NFYA, TMEM161B, CRABP2, CHRNA1, HOXB4, GPANK1, MFAP2, PRPF39, DNAJC13, ZNF107, ZNF738, MSRB1, CCN2, PPM1F, ARID1B, ALS2

Column: pcbi.1010761.s009.xlsx-Endo_GEMs-V2408
Genes (27): SP3, CLMB, MOB1B, MDC1, CLDN5, RNF169, CD81, CARNMT1, YPEL1, CSGALNACT1, KDM4C, NFIB, RPS6KC1, PIK3CD, ACVRL1, ZNF512, NPEPPS, RYBP, NXF1, TMCC3, ZNF385A, LCORL, ZBTB21, CAPN7, SLC10A7, CEP350, KLHL9

Column: pcbi.1010761.s009.xlsx-Endo_GEMs-V2409
Genes (26): MAP3K8, FAM53C, OMA1, TLR5, APOLD1, PPWD1, ELK3, PLAC8, CTBS, APOBEC3D, RPS29, TUBB, ZFP14, KPNA6, ANO9, ZC3H7A, ZMAT3, ZNF570, AP1G2, SMAD3, PRR5, ZBTB11, NCOA7, OPN3, PHF2, P2RY8

Column: pcbi.1010761.s009.xlsx-Endo_GEMs-V2410
Genes (28): COXFA4L2, SERPINF1, CCDC144A, CGAS, PILRB, ASXL1, H2AX, PIK3CA, CPEB4, ZNF362, GATAD2B, ZNF708, FRMD8, ZNF552, RPS6KA5, PHKG1, AKT3, APOL1, GDF15, HPS1, ITGA5, STARD3, MAP3K3, PPP1R10, TRAPPC5, HIF1AN, IRF2BP2, TIMP1

Column: pcbi.1010761.s009.xlsx-Endo_GEMs-V2411
Genes (26): TRMT13, MAP2K6, MAPRE2, OASL, C2CD3, NVL, RCHY1, CHST15, ZNF552, LRRC8B, GBP5, TMEM170A, PALMD, IDE, DUSP23, TRABD2A, KLHL2, MFSD11, EIF3C, SLC2A6, ZNF398, NECAP1, JUN, DUSP6, SLC39A8, RRAS2

Column: pcbi.1010761.s009.xlsx-Endo_GEMs-V2412
Genes (26): TNFRSF21, IGF2R, PERP, PMAIP1, PCDH17, UGCG, RESF1, ZNF430, GSN, MAP1B, ZNF814, UBR2, LMNA, PAQR3, GABBR1, FASTKD5, CHM, ACP3, S1PR2, CCL3L3, NFIL3, SBF2, MAP2K4, PRKX, KIZ, DCAF5

Column: pcbi.1010761.s009.xlsx-Endo_GEMs-V2413
Genes (26): SIN3B, CDADC1, WFDC2, IL21R, METTL8, NAPB, KLHL28, TUBE1, NOMO3, IFFO1, B3GNT5, ZKSCAN2, CWC22, WNT2, ANGPT2, PHF3, TRIM52, SNCA, H2BC5, ZNF507, METTL3, MALT1, PACS1, ZBTB20, RPS6KA5, SUGP2

Column: pcbi.1010761.s009.xlsx-Endo_GEMs-V2414
Genes (27): FSCN1, HSPB1, RNF6, ARL8A, FXYD1, ZNF264, PRKACA, AP1AR, NCBP3, PACS1, PNPLA6, GNG11, MTFP1, NOTCH1, NTHL1, OVOL1, USP24, PROB1, NOP9, GFOD1, TMEM88, MARK2, TYROBP, CEACAM21, EPB41L3, MIA2, ASAP1

Column: pcbi.1010761.s009.xlsx-Endo_GEMs-V2415
Genes (23): GAK, CPD, BTAF1, HAUS3, LMBR1L, RAD1, RAB33A, RPGR, SPNS2, ZNF583, GRN, LRRC15, ANKZF1, PPP2R5E, GRAMD4, STN1, TTC32, AKAP8, RBM33, AGTPBP1, WDR48, NFX1, RBM26

Column: pcbi.1010761.s009.xlsx-Endo_GEMs-V2416
Genes (27): ZNF507, H2AC20, MLLT3, LCAT, PDGFRL, ZNF544, RBM22, ACBD4, LTF, C11orf71, MSR1, AMMECR1, SLC33A1, JUP, POLG, ZNF253, JADE2, MED29, DAB2, CHD3, ATMIN, ZNF234, ZBTB22, MAP2K7, RNF113A, ZNHIT6, PPP1R3B

Column: pcbi.1010761.s009.xlsx-Endo_GEMs-V2417
Genes (25): PRSS23, KAT7, USP6, KDM5D, ZNF44, SLC25A44, AP1G1, TNIK, FBXL17, CAMKK2, ESYT2, SMURF2, STX16, TNFAIP2, TCTN3, EMB, CYTH3, SEC24C, PUS7L, GAPVD1, ATF7IP2, NF1, NUDT16, PRDX1, CBL

Column: pcbi.1010761.s009.xlsx-Endo_GEMs-V2418
Genes (26): RPRD2, VPS52, RPAP2, MAOB, THBS1, HERC3, KCTD20, CAV2, VWF, TRRAP, ZNF362, DGLUCY, DHX57, ACTB, CAMTA2, ZDHHC7, UBR2, SPATA33, FOXO4, FAM184B, ZNF683, COL15A1, NRAS, DNAJC27, HOXD9, AFF1

Column: pcbi.1010761.s009.xlsx-Endo_GEMs-V2419
Genes (28): AP4E1, TRIM11, MX1, CSTF2T, MYSM1, LIMA1, FRMD4A, ORMDL3, TAF8, NRAS, TUG1, PRR14L, AUTS2, XPO4, GXYLT1, COG5, ZNRF2, CIC, ACER3, TSLIG3B, FAP, SLC2A6, SPOP, PIP4P2, HCFC1, SLC6A16, ZNF292, VWA1

Column: pcbi.1010761.s009.xlsx-Endo_GEMs-V2420
Genes (26): GRAP, SLC25A36, ADPRH, ZNF787, RPAP1, ZNF652, PSEN1, AP1AR, SDR16C5, CMKLR1, RAB1B, DGCR2, VWA5A, INAFM2, GTF2H2, SPG11, ZNF747, RECQL, SPRR2D, YPEL2, GSE1, TRIM11, GPHRB, BMAL1, EDEM3, RPA1

Column: pcbi.1010761.s009.xlsx-Endo_GEMs-V2421
Genes (27): DXO, MTHFSD, MFAP2, CPSF7, LMNA, PRRT2, GPNMB, UBR3, STXBP5, FKBP11, SYNE1, CSAD, INPP5K, MMP14, SLC2A3, NLK, HERC4, RBM48, ZNF431, MYD88, DUSP10, GPCPD1, DENND4C, VRK3, FAM78A, TYK2, TMEM170B

Column: pcbi.1010761.s009.xlsx-Endo_GEMs-V2422
Genes (24): ANKRA2, DBF4B, C1S, YTHDF1, LMO7, FN1, METTL22, GBP5, TMEM135, CNBD2, ERMP1, TMX3, IFRD1, HEATR1, ZNF761, ORC2, PPP1R3D, RNF220, TSC22D1, OSGEPL1, SIDT2, CLDN11, DNAJB1, ADAM19

Column: pcbi.1010761.s009.xlsx-Endo_GEMs-V2423
Genes (27): RBM48, ATF5, TRIM39, HERC1, FBXW8, RGCC, C2CD4B, SGF29, UBE4B, RBM43, CREB5, PDE7B, ARHGEF6, OTUD5, PRR14, OTUD1, GNL3L, ZNF410, RFNG, SNCA, PDGFD, IL33R, PIAS3, DDX10, CCDC50, GPR68, TTC33

Column: pcbi.1010761.s009.xlsx-Endo_GEMs-V2424
Genes (25): COL4A2, PRR5, TADA2B, TAMALIN, SLC43A2, NCOA1, UMAD1, HERC2, C6orf47, SIRPA, R3HDM1, SPATA33, COL1A2, PDE2A, CRTC3, ADTRP, HECTD4, RABL2B, MCM5, CXXC5, CNST, CORO1C, CFL2, WDFY1, ITPRIPL1

Column: pcbi.1010761.s009.xlsx-Endo_GEMs-V2425
Genes (22): QRSL1, TIGD1, DENND4B, EPS15L1, SWSAP1, EEF1G, RBM26, KLRG1, OSBPL11, DIAPH2, SETD6, MGP, ZNF836, URI1, MAP7D3, ZNF773, FBXO46, TPD52, LTB, FAM221A, ZNF180, SPRY1

Column: pcbi.1010761.s009.xlsx-Endo_GEMs-V2426
Genes (24): SMURF2, SUGP2, OSTM1, APMAP, EMP2, MIOS, CWC22, GRB10, ZNF236, LYST, SYNM, FNIP2, STK38, PRR4, TNRC6C, DXO, PCYT2, ZNF829, FBXO31, ZC3H7A, GTF2IRD2, ARID3A, TCTA, DHX57

Column: pcbi.1010761.s009.xlsx-Endo_GEMs-V2427
Genes (27): GRN, BICC1, CRCP, USPL1, FOSB, CRIM1, DMTF1, TMEM60, IGSF22, CRTC2, MFSD11, ROBO4, FAM53C, SMAD4, TGFB3, TNFRSF10A, ANKRA2, ZMYND8, ALG11, RASSF3, OXSR1, KMT5C, RCHY1, SP140L, SECTM1, FAM217B, C3orf38

Column: pcbi.1010761.s009.xlsx-Endo_GEMs-V2428
Genes (27): STAT5A, TAL1, DPP8, ZNF385A, TTC31, KLHL8, GDAP2, HLX, CREB1, LIPT1, COG5, IFITM3, TRIM33, ANKAR, ADAT1, ASCC3, EGLN3, ATP2B4, ZNF136, ZNF783, CD93, NADSYN1, ICAM1, PRKAR2B, BLVRB, SEPSECS, PLEKHF2

Column: pcbi.1010761.s009.xlsx-Endo_GEMs-V2429
Genes (25): CHN2, ZNF25, BEX3, LIG4, SUGP2, MVB12B, RARA, LFNG, GIGYF1, UBE3D, ANKRD52, ARHGAP29, RFX7, LACTB, PTPN9, PRKAR2A, ARID3A, PLK2, CSF1, MYL2, PARP4, NUP43, COL6A1, MYCT1, CDK11A

Column: pcbi.1010761.s009.xlsx-Endo_GEMs-V2430
Genes (26): TCF20, CPNE8, PNPLA6, GIMAP6, C18orf32, ALG6, HVCN1, ELMO2, CRYZL1, ISG20, CACNA1A, RFX3, PROX1, FRY, DAPL1, PGF, APPL1, NEU1, SFR1, SMAD5, MDK, RXRA, ZMYM3, RNF216, ING5, TUT7

Column: pcbi.1010761.s009.xlsx-Endo_GEMs-V2431
Genes (28): RARA, PREX1, DDIT4, KLF4, TRIM46, POLM, PLAUR, ZNF638, PPTC7, RENBP, ETV3, SLC8B1, GPR146, JAG1, RFTN1, KLHL27, CLASP1, MED1, RECQL, AKR1C3, IVNS1ABP, MFHAS1, BNC2, FAM193A, XYLT2, SLAMF7, FBXO11, MYO15B

Column: pcbi.1010761.s009.xlsx-Endo_GEMs-V2432
Genes (26): TBCCD1, PRRT2, C2orf68, ACER3, MARCKS, CTSC, DMXL2, POU2F1, SLC9A6, AQP1, SLC2A4RG, CABIN1, ABHD13, PNPLA2, CCL2, IFIT5, ADAM15, NUP43, WDR44, DPYD, PLEKHG3, ESAM, XAB2, VPS53, CYB5R1, MYADM

Column: pcbi.1010761.s009.xlsx-Endo_GEMs-V2433
Genes (25): CCDC80, KIF20B, ABHD3, KLHL3, ENTPD4, CCL4L2, TMEM120A, ELMO1, ZNF770, MID1IP1, PBXIP1, PCDH17, PRR14L, MLLT11, DNAJC10, MTMR10, S100A6, KDM3B, NAB1, ATG16L2, HPS1, PKN2, ZNF384, TUT1, MAP2K4

Column: pcbi.1010761.s009.xlsx-Endo_GEMs-V2434
Genes (26): USP18, UHRF2, ZNF568, CCDC91, CES4A, RLN2, CLEC16A, SERPINB9, ARPIN, BTN3A1, ENPP2, MBD5, CDC42EP4, ITPRID2, SPATA13, AKR1B10, CIDEB, IRF2BPL, ARL8A, C12orf42, COL6A2, CMC1, SLC36A4, IRS2, RNF38, AP3M1

Column: pcbi.1010761.s009.xlsx-Endo_GEMs-V2435
Genes (28): GPR68, KANK3, SLC5A3, CCN2, NPAT, PGPEP1, METTL22, RAD17, TRAF3, PHKB, THAP1, NUP214, SORBS2, CTSC, NUP50, SH3BP2, COL12A1, SLFN11, TGFBRAP1, DIS3L2, SLC12A6, GPS2, NINJ2, AGO3, SPG11, IL1RAP, RASSF2, SMPD1

Column: pcbi.1010761.s009.xlsx-Endo_GEMs-V2436
Genes (24): CDKN3, SOX18, MAP4K4, PRR14, MAP3K12, DGCR2, PLTP, DHX38, ITGA1, NT5C2, DDX39B, STAT2, INSIG1, USPL1, ZMAT3, RHBDD1, NEMP2, EDEM3, RNF170, MAPKAPK2, RFX2, ALKBH6, TMEM45A, KLF4

Column: pcbi.1010761.s009.xlsx-Endo_GEMs-V2437
Genes (26): ZNF160, CRTC1, PKHD1L1, FRYL, GTF3C1, SPRTN, FAM219B, CCDC71L, EDN1, CXCL9, TNIP3, GMFB, SLC33A1, CABIN1, HDAC7, STRN, RAD9A, NRIP1, CORO1C, DISC1, NEK9, LEPR, TSLIG2, PPP6R1, ABHD17A, ADPRM

Column: pcbi.1010761.s009.xlsx-Endo_GEMs-V2438
Genes (26): FKBP4, E2F3, DUOXA2, ABI3BP, COL6A3, IGHMBP2, MON1B, SAMD9L, IRF9, IFITM3, ARHGEF9, KDM6B, HUWE1, RASSF7, EPM2AIP1, ABHD14A, OSBPL7, NPL, CXADR, USP35, SACM1L, USP19, INTS1, SPRR2A, C10orf95, KIZ

Column: pcbi.1010761.s009.xlsx-Endo_GEMs-V2439
Genes (27): ITFG1, UGGT1, ZNF780B, BMAL1, SLC38A12, CPE, PIK3CG, KIAA2013, PLPP3, KSR1, B3GAT2, KDM6B, DCAKD, NPDC1, CCN2, PPP1R3E, HSPA1B, TARS3, SRCAP, AMT, SEC24D, NDST2, ZNF512, MIIP, TRAPPC2, RUFY1, MICAL2

Column: pcbi.1010761.s009.xlsx-Endo_GEMs-V2440
Genes (28): TCEANC2, PDE4D, S100A13, NAGA, BTG1, ACSS1, TOB2, MMRN1, NAA25, GRK5, PROSER3, KBTBD7, RAD51D, CPT1A, YJU2B, TTC12, PLEK, ST8SIA4, PLTP, IL3RA, SYNE2, UBE2G2, TMEM181, FHL3, HSPBAP1, EPCIP, TIA1, WDR27

Column: pcbi.1010761.s009.xlsx-Endo_GEMs-V2441
Genes (28): RB1, PLXND1, SLC25A37, ANO6, CTHRC1, SLC25A26, PPFIBP1, MDM2, EPHA2, TCIM, PROB1, RNF44, SCAF4, BICD1, FUCA1, PYGL, CCN2, VPS13B, PLEKHG2, GXYLT1, MON1B, KLHL36, PPM1N, NAA30, CDK10, SCYL3, RND3, CBFA2T2

Column: pcbi.1010761.s009.xlsx-Endo_GEMs-V2442
Genes (27): ITGA4, NLK, CCNL2, PLEKHM1, ZNF582, RGPD5, MYCT1, DENND4B, ARHGEF37, TUT1, UBR1, PBRM1, MAGT1, LMNB1, ING5, TRAPPC10, C15orf40, NAAA, SETDB2, EXOSC6, TENT4B, MIA2, STK38L, STN1, TEPSIN, SEC24B, UNK

Column: pcbi.1010761.s009.xlsx-Endo_GEMs-V2443
Genes (28): STX16, CYP2R1, NPEPL1, LYAR, MRTFB, LPGAT1, MAP7D3, NFATC1, TAF1, FCGR3A, NAF1, IRAK2, ZNF550, PANK3, CUL4B, GSR, NMB, BEX3, GCLM, ANKFY1, GNG11, TMCO6, PPP4R3B, PCED1A, WDR73, ABCB10, INTS4, LRRC14

Column: pcbi.1010761.s009.xlsx-Endo_GEMs-V2444
Genes (24): FBXW8, RP9, WDTC1, PTMA, ARSG, PPP1R21, ZBED6, ADGRG3, PLCL2, KMT2B, GEMIN7, SCN3B, TTC31, KLC1, DDIT3, PPP4R3B, BMPR2, USP24, ANKAR, WAPL, TOGARAM1, TRAPPC8, PRSS23, FCF1

Column: pcbi.1010761.s009.xlsx-Endo_GEMs-V2445
Genes (25): MED16, AFTPH, MAN1A1, CASP2, KRABD5, PANK4, BEND7, TRMT13, EPHA1, LRRC58, PTGR3, ACAP3, ALPK1, CRTC2, TRMT10C, FLCN, UBR5, TMC5, S100A16, BATF3, CYB5R1, IER5, CKB, AKAP5, SENP1
